Source: Rummagene, which extracts columns of genes from supplementary tables. Genes are given as human symbols even where the study used another organism, and not in the table's order.

Genes (6): CCL2 CD40 ICAM1 RLBP1 TRAF2 TRAF6
Column: iovs-64-7-17.nxml--Marker
Caption: on SuperPlus Slides. Sections of peripheral retinas were incubated with the antibodies listed in **Table 1**  Antibodies Used for Immunofluorescence MicroscopyCRALBPVimentinvon Willebrand FactorCD40CD40 (biotinylated)TRAF2TRAF6ICAM-1CCL2TNF-αPhospho-Tyr 783 PLCγ1 (biotinylated)

Paper: PMC10259673
